Source: Rummagene, which extracts columns of genes from supplementary tables. Genes are given as human symbols even where the study used another organism, and not in the table's order.

Genes (5): KRT1, NOVA2, KRT3, KRT5, KRT4
Column: animals-14-03313.nxml-Table_3-Parameters; animals-14-03313.nxml-Table_4-Parameters

Paper: PMC11591225
